Source: Rummagene, which extracts columns of genes from supplementary tables. Genes are given as human symbols even where the study used another organism, and not in the table's order.

Genes (5): ELANE ERMAP FUT1 OCA2 SI
Column: main.nxml-Table_8-Construct

Paper: PMC11127150
